Paper: PMC13631004
Source: Rummagene, which extracts columns of genes from supplementary tables. Genes are given as human symbols even where the study used another organism, and not in the table's order.

Column: Table1.xlsx-Table_S5-Table_S3_Differentially_expressed_genes_in_immune_cells_SNMG_vs_AChR-positive_MG
Genes (2303): AAK1, AARSD1, ABCC1, ABCD3, ABCF3, ABHD12, ABHD14B, ABHD15, ABHD17B, ABHD5, ABL1, ABL2, ACBD6, ACER3, ACOX1, ACSF3, ACSL1, ACSL3, ACSL4, ACSL6, ACTG1, ADAM10, ADAM15, ADAM17, ADAP1, ADGRE5, ADGRG1, ADISSP, ADNP2, ADPGK, ADRB2, ADTRP, AFF1, AFF4, AFG3L2, AGFG1, AGO2, AGO3, AGO4, AGPAT2, AGPAT4, AGPS, AGTPBP1, AGTRAP, AHCY, AHI1, AHNAK, AHR, AIF1, AIMP1, AIMP2, AK3, AKAP13, AKAP17A, AKAP7, AKAP8, AKIRIN2, AKNA, AKR1C3, AKT2, ALDH1A1, ALDH2, ALDH3A2, ALDH3B1, ALG11, ALG13, ALG2, ALOX5AP, ALYREF, AMD1, AMZ2, ANAPC16, ANGEL2, ANKLE2, ANKRD11, ANKRD28, ANKRD36, ANKRD36B, ANKRD36C, ANKRD40, ANKRD54, ANKZF1, ANTKMT, ANXA1, ANXA2, ANXA2R, ANXA5, AOAH, AP1G1, AP3M2, AP3S1, AP3S2, APBA2, APH1B, APLP2, APMAP, APTX, ARB2A, AREG, ARFGEF1, ARFGEF2, ARGLU1, ARHGAP12, ARHGAP24, ARHGAP26, ARHGAP5, ARHGAP9, ARHGEF1, ARHGEF40, ARHGEF7, ARHGEF9, ARID2, ARID5A, ARIH1, ARK2N, ARL17A, ARL4A, ARL4C, ARL5B, ARL8B, ARRB2, ARRDC2, ARRDC4, ARSD, ARSG, ASAH1, ASB1, ASCC1, ASGR1, ASH1L, ASL, ASPH, ASTE1, ATAD2, ATAD2B, ATF3, ATF4, ATF7IP2, ATG14, ATG16L1, ATG16L2, ATG2A, ATG4B, ATG9A, ATL2, ATOX1, ATP13A3, ATP1B3, ATP2A2, ATP5F1D, ATP5F1E, ATP5MC2, ATP5ME, ATP5MG, ATP5MJ, ATP5MK, ATP5PO, ATP6AP1, ATP6V0C, ATP6V1B2, ATP6V1E2, ATP6V1F, ATP6V1H, ATP8A1, ATP9B, ATPAF2, ATXN1, ATXN2L, ATXN7, ATXN7L3B, AUH, AUTS2, AVL9, AZI2, AZIN1, B3GNT2, B4GALT1, B4GALT4, B9D2, BAG4, BANP, BAZ2B, BBC3, BCAS2, BCAS3, BCKDK, BCL11B, BCL2, BCL2L11, BCL2L13, BCL7B, BCLAF1, BDP1, BEST1, BHLHE40, BIRC2, BLMH, BLVRB, BMAL1, BNIP1, BNIP3L, BOLA2, BOLA2B, BPNT2, BRAF, BRD1, BRD2, BRD9, BRI3, BRWD1, BSG, BST1, BTAF1, BTBD2, BTBD7, BTF3, BTG1, BTG3, BTN2A1, BZW1, C12orf57, C15orf61, C16orf54, C19orf38, C1orf162, C1orf21, C1orf52, C1orf56, C2CD5, C2orf76, C4orf33, C5orf24, C8orf33, C9orf85, CA5B, CABIN1, CALM2, CALR, CALU, CAMK4, CAMLG, CAND1, CANX, CAPG, CAPN15, CAPN7, CARD11, CARM1, CARS1, CASC3, CASK, CASP10, CASP4, CASP8, CATSPER1, CBLB, CBX4, CCDC124, CCDC14, CCDC159, CCDC43, CCDC59, CCDC6, CCDC69, CCDC88A, CCDC88B, CCDC88C, CCDC93, CCL3, CCL4, CCL4L2, CCNB1IP1, CCND3, CCNH, CCNK, CCNL1, CCNL2, CCNT1, CCNT2, CCZ1B, CD163, CD164, CD1D, CD247, CD302, CD320, CD33, CD40LG, CD44, CD55, CD68, CD69, CD7, CD8A, CD8B, CD93, CD96, CD99, CDA, CDADC1, CDC14A, CDC16, CDC34, CDC37L1, CDC42SE1, CDC50A, CDK12, CDK17, CDK5RAP1, CDK6, CDKN1A, CDKN2AIP, CEBPB, CEBPD, CEBPG, CEBPZOS, CELF1, CELF2, CEMIP2, CENATAC, CENPB, CENPC, CENPK, CEP192, CEP85L, CERS6, CES1, CFAP20, CFAP68, CFD, CFL2, CFLAR, CFP, CHCHD5, CHD1, CHD2, CHD3, CHD6, CHD7, CHERP, CHIC2, CHMP1B, CHP1, CHRAC1, CHST11, CIAPIN1, CIDEB, CIRBP, CITED2, CITED4, CKAP4, CKLF, CLASP1, CLASP2, CLCN7, CLEC11A, CLEC12A, CLEC4E, CLIC3, CLIP4, CLK1, CLK4, CLMN, CLN5, CLN8, CLP1, CLPB, CLPP, CMC1, CMTM3, CMTR2, CNBD2, CNEP1R1, CNIH1, CNNM3, CNOT1, CNOT2, CNOT6L, CNOT9, COA8, COG3, COG5, COMMD4, COMMD9, COMT, COPA, COPS2, COPS3, COPS8, COPS9, COQ10B, COQ7, CORO7, COX18, COX19, COX4I1, COX6B1, COX6C, COX7A2L, COX7C, COX8A, CPD, CPEB2, CPM, CPNE2, CPNE8, CPQ, CPSF7, CPVL, CRACR2A, CRCP, CREB5, CREBRF, CREG1, CRELD2, CREM, CRIP2, CRISPLD2, CRLS1, CRNKL1, CRTAP, CRY1, CRYBG1, CS, CSAD, CSF2RA, CSGALNACT2, CSKMT, CSNK1D, CSNK1E, CSRNP1, CST3, CST7, CSTA, CTBP1, CTDP1, CTNNB1, CTPS1, CTSB, CTSD, CTSH, CTSS, CTSW, CUL5, CWC25, CXCL8, CXCR4, CYB5D2, CYCS, CYFIP1, CYP1B1, CYP51A1, CYTH1, CYTIP, DAPK1, DARS1, DAZAP1, DBF4, DCAF12, DCAF16, DCP1A, DCTN4, DCTN6, DDB1, DDHD1, DDIT3, DDIT4, DDX19A, DDX19B, DDX21, DDX24, DDX3X, DDX49, DDX5, DDX51, DELE1, DENND1A, DENND1B, DENND3, DENND4A, DENND4C, DENND6A, DGAT1, DGKE, DHRS12, DHRS4L2, DHX15, DHX29, DHX30, DHX36, DHX38, DHX40, DHX57, DIAPH2, DICER1, DIP2A, DIP2B, DIPK2A, DIS3, DIS3L2, DLG1, DMTF1, DNAAF2, DNAJA1, DNAJB1, DNAJB11, DNAJB12, DNAJB2, DNAJB9, DNAJC3, DNAJC5, DNASE1L1, DNM1L, DNM2, DNTTIP2, DOCK5, DPH5, DPM2, DPM3, DPP4, DPP9, DPYD, DPYSL2, DRG2, DSTN, DSTYK, DUSP1, DUSP10, DUSP12, DUSP16, DUSP2, DUSP28, DUSP5, DYNC1H1, DYNC1LI2, DYNLT1, DYRK1A, EAF1, ECD, ECPAS, EDF1, EDRF1, EEF1A1, EEF1AKMT2, EEF1B2, EEF1G, EEF2, EEIG1, EEIG2, EFHD2, EHD4, EIF1, EIF1AD, EIF2A, EIF2AK4, EIF2B4, EIF2D, EIF2S3, EIF3E, EIF3F, EIF3G, EIF3H, EIF3K, EIF3L, EIF3M, EIF4A1, EIF4A2, EIF4A3, EIF4B, EIF4E, EIF4EBP1, EIF5, ELF1, ELF2, ELL, ELL2, ELMO1, ELMOD2, ELOA, ELOB, EMB, EMC1, EMC10, EMILIN2, EML3, ENC1, ENDOV, ENOSF1, ENPP4, ENSA, ENTPD1, ENTPD4, ENY2, EPC1, EPC2, EPM2AIP1, EPS8, ERAP1, ERC1, ERCC3, ERCC6, EREG, ERGIC1, ERGIC3, ERLIN2, ERN1, ERO1B, ESCO1, ESYT2, ETAA1, ETF1, ETFDH, ETHE1, ETS1, ETS2, ETV3, EVI2A, EVI2B, EWSR1, EXOC4, EXOC8, EXOSC6, EZH2, F2R, FABP5, FAHD2A, FAM117B, FAM120AOS, FAM133B, FAM13A, FAM168B, FAM177A1, FAM193B, FAM219B, FAM228B, FAM234A, FAM241A, FAM53C, FAM76A, FAM76B, FAM91A1, FAR1, FASTKD2, FAU, FBL, FBP1, FBXL12, FBXL20, FBXO21, FBXO3, FBXO32, FBXO33, FBXO38, FBXW4, FBXW7, FCAR, FCER1G, FCGRT, FCHO2, FCN1, FECH, FEM1A, FEM1B, FEM1C, FES, FGD4, FGR, FHIP1B, FHIT, FHL3, FKBP11, FKBP5, FMN1, FNDC3A, FNDC3B, FNIP1, FNIP2, FOS, FOSB, FOSL2, FOXJ3, FOXK1, FOXK2, FOXN2, FOXO3, FPR1, FRAT1, FRAT2, FRY, FTL, FUCA2, FURIN, FUS, FXN, FXR1, FYN, FYRD1, G2E3, G6PD, GAA, GAB2, GABARAPL1, GABPB1, GADD45A, GADD45B, GAK, GALC, GALK1, GALNT10, GALNT11, GALNT2, GALNT3, GALNT4, GAPDH, GAS7, GASK1B, GATAD1, GATAD2A, GCA, GCHFR, GCLC, GCSH, GDAP2, GFOD1, GGA1, GGCX, GGNBP2, GIGYF1, GK5, GLIPR1, GLIPR2, GLRX, GLRX5, GLT1D1, GLUD1, GM2A, GMDS, GNAQ, GNG2, GNL1, GNLY, GNPDA1, GNPTAB, GNPTG, GOLGA4, GOLGA8B, GOLGB1, GOLIM4, GOLM1, GOLT1B, GOSR1, GPAA1, GPAT4, GPATCH2, GPATCH2L, GPATCH8, GPBP1, GPCPD1, GPR132, GPR171, GPR65, GPRIN3, GPS1, GRINA, GRN, GRPEL1, GSAP, GSPT1, GSR, GSTP1, GTF2B, GTF2F1, GTF2H2, GTF3C1, GTF3C4, GTF3C5, GUF1, GUK1, GYG1, GYPC, GZMB, GZMH, GZMM, H1-3, H2AC15, H2AC25, H2AX, H6PD, HADHA, HAGHL, HAPSTR1, HAUS2, HAUS4, HAUS6, HBA1, HBA2, HBB, HBP1, HBS1L, HCFC1R1, HCLS1, HCST, HDAC4, HDHD5, HEATR1, HEATR3, HEBP1, HECA, HECTD1, HELZ, HEMK1, HERPUD1, HEXA, HEXB, HEXIM1, HGS, HGSNAT, HIGD2A, HINT2, HIPK1, HIPK2, HIPK3, HK2, HM13, HMBOX1, HMGB2, HMGCR, HMGCS1, HMGN3, HMGXB3, HMGXB4, HNMT, HNRNPA0, HNRNPA1, HNRNPA1L3, HNRNPDL, HNRNPH1, HNRNPL, HNRNPU, HNRNPUL1, HOPX, HPGD, HRH2, HS1BP3, HSD17B11, HSF2, HSPA13, HSPA5, HSPA9, HSPBAP1, HSPH1, HUS1, HYOU1, ICAM1, ID2, IDH1, IDI1, IDS, IER2, IER3, IER5, IER5L, IFFO2, IFNGR1, IFRD1, IFT20, IFT43, IGF1R, IGF2R, IGFBP7, IKZF1, IKZF5, IL13RA1, IL17RA, IL18, IL18R1, IL18RAP, IL1B, IL1R2, IL1RAP, IL6ST, IL7R, ILF3, IMMP1L, ING2, ING3, INO80B, INO80D, INO80E, INSR, INTS1, INTS15, INTS6, IP6K2, IPCEF1, IPO5, IPO7, IQGAP2, IRAK1, IRAK3, IRF2BP2, IRF2BPL, IRF5, IRS2, ISCA1, ISG20, ISG20L2, ITGA5, ITGA6, ITGAE, ITGAM, ITGB2, ITGB3BP, ITK, ITPK1, ITPKB, ITPRIP, ITPRIPL2, JADE1, JAML, JARID2, JCHAIN, JDP2, JMJD1C, JMJD6, JMJD8, JMY, JOSD1, JOSD2, JUN, JUNB, JUND, KANSL2, KAT6B, KAT7, KAT8, KBTBD2, KCNAB2, KCNE3, KCNQ1, KCTD12, KCTD5, KCTD9, KDELR1, KDM2A, KDM3A, KDM6A, KDM6B, KHNYN, KIAA0319L, KIAA1328, KIF13A, KIF13B, KIF1B, KLF10, KLF11, KLF13, KLF16, KLF3, KLF4, KLF6, KLF7, KLF9, KLHDC4, KLHL18, KLHL2, KLHL20, KLHL24, KLHL28, KLHL8, KLRB1, KLRC1, KLRD1, KLRF1, KLRG1, KMT2D, KPNA2, KPNA4, KRR1, KTI12, KYNU, LACTB, LAIR2, LAMP1, LARP1B, LARP4, LATS1, LATS2, LCOR, LDHA, LDLR, LDLRAD4, LEF1, LEMD2, LENG8, LEPROTL1, LETMD1, LGALS1, LGALS2, LGALS3, LIAS, LIG3, LILRA1, LILRA2, LILRA5, LILRB3, LILRB4, LIMK1, LMBR1, LMNA, LONP2, LPIN1, LRIG2, LRP1, LRRC40, LRRC57, LRRC58, LRRC75A, LRRC8A, LRRC8C, LRRK2, LSM4, LTA4H, LTB4R, LTBR, LTO1, LUC7L, LYAR, LYSMD3, LYZ, MACF1, MACROH2A1, MAFF, MAFG, MAFK, MAK16, MAML1, MAML2, MAML3, MAN1B1, MAN2A2, MAN2C1, MANBA, MAP2K1, MAP2K6, MAP2K7, MAP3K12, MAP3K2, MAP3K20, MAP3K3, MAP3K4, MAP3K8, MAPK1, MAPK1IP1L, MAPK6, MAPK8, MAPK8IP3, MAPKAPK2, MAT2A, MATK, MBD3, MBD6, MBIP, MBNL2, MBTPS1, MCL1, MCM3AP, MCM7, MCM9, MCTP2, MDFIC, MDH2, MDM2, MDM4, MED14, MED15, MED17, MED21, MED23, MED24, MED30, MED6, MEF2A, MEF2D, MEGF9, METAP1, METRN, METRNL, METTL15, METTL16, METTL17, METTL9, MEX3C, MFSD1, MFSD11, MFSD6, MGA, MGAT1, MGAT4A, MGAT5, MGST1, MGST2, MICAL2, MICOS13, MIDEAS, MIDN, MIEF1, MIF, MIGA1, MIMS2, MINDY2, MIS18BP1, MKLN1, MKNK1, MLKL, MLST8, MLX, MLXIP, MMGT1, MMP24OS, MMS22L, MNAT1, MOAP1, MON2, MORC2, MORF4L2, MOSPD3, MPDU1, MPND, MPP7, MRM3, MRPL1, MRPL10, MRPL21, MRPL23, MRPL33, MRPL45, MRPL48, MRPS2, MRPS27, MS4A6A, MSH3, MSH6, MSI2, MSL2, MT-ATP6, MT-CO1, MT-CO2, MT-CO3, MT-CYB, MT-ND1, MT-ND4, MT-ND4L, MT-ND5, MT2A, MTA1, MTCH1, MTFP1, MTHFD2, MTIF2, MTLN, MTMR3, MTMR6, MTMR9, MTPAP, MTR, MTX1, MTX3, MVB12A, MVD, MXI1, MYADM, MYDGF, MYLIP, MYNN, MYO19, MYOM2, MYSM1, MZF1, MZT2B, N4BP2, NAA15, NAA16, NAA25, NAA30, NAA35, NACA, NACC2, NADSYN1, NAF1, NAGA, NAGLU, NAIP, NANS, NAPRT, NARF, NBEAL1, NCALD, NCAM1, NCBP1, NCBP2AS2, NCEH1, NCF2, NCLN, NCOR2, NCR1, NCSTN, NDE1, NDEL1, NDFIP1, NDRG1, NDUFA1, NDUFAF8, NDUFB9, NDUFS8, NECAP1, NEDD9, NEIL1, NEK1, NELFA, NEU1, NFATC2IP, NFE2L2, NFIA, NFIL3, NFKB1, NFKB2, NFKBIA, NFKBIB, NFKBIL1, NFKBIZ, NGDN, NGRN, NHSL2, NICOL1, NINJ1, NIPSNAP2, NISCH, NKG7, NKTR, NLRP1, NLRP12, NLRP3, NME1, NME3, NMRAL1, NOAZFP, NOB1, NOL4L, NOM1, NONO, NPC1, NPC2, NPEPL1, NPIPB5, NPL, NPLOC4, NPM1, NPM3, NR1D2, NR2C1, NR4A1, NR4A2, NRBF2, NRDE2, NRG1, NSA2, NSMAF, NSMCE2, NSMCE3, NSMF, NSUN6, NTPCR, NUDT14, NUDT15, NUDT16, NUDT19, NUDT4, NUFIP1, NUFIP2, NUP153, NUP214, NUP58, NXF1, NXPE3, NXT1, OAT, ODF2L, ODR4, OGA, OGT, OLA1, OSBP, OSBPL3, OSBPL5, OSCAR, OSER1, OSGIN2, OSTC, OTUD6B, OTULIN, OTULINL, OXA1L, OXNAD1, P2RX4, P2RY13, P4HB, PABPC1, PABPC4, PAN3, PANK3, PARP15, PARP8, PATJ, PATZ1, PAXBP1, PAXX, PCBD1, PCBP2, PCED1A, PCF11, PCGF3, PCIF1, PCNT, PCNX1, PCSK5, PCSK7, PDE12, PDE3B, PDE4A, PDE4D, PDGFD, PDIA4, PDK4, PDPR, PDSS2, PDXDC1, PDZD8, PELI1, PELI2, PEPD, PER1, PES1, PET117, PEX1, PEX39, PFDN5, PFKFB3, PFN1, PGD, PGGHG, PGLS, PGP, PGPEP1, PHC2, PHC3, PHF12, PHF2, PHF20, PHF3, PHF8, PHKG1, PHYH, PIAS2, PIGG, PIGH, PIGN, PIGT, PIK3C2A, PIK3IP1, PIK3R1, PIK3R5, PILRB, PIM3, PIP4K2A, PISD, PITHD1, PITPNC1, PKD1, PKN1, PKN2, PLBD1, PLCB1, PLD3, PLEC, PLEKHG3, PLEKHM2, PLIN2, PLK3, PLOD3, PLP2, PLXDC2, PLXND1, PMAIP1, PNKP, PNN, PNO1, PNPLA2, PNPLA8, PNRC1, POLL, POLR1D, POLR1E, POLR1F, POLR2A, POLR2C, POLR2L, POLR3E, POLR3GL, POM121, POR, POU2F1, PPIA, PPIB, PPIF, PPIL2, PPIL4, PPIP5K2, PPM1B, PPM1M, PPP1CB, PPP1R10, PPP1R15A, PPP1R15B, PPP2CA, PPP2R2D, PPP2R5C, PPP4R1, PPP4R3A, PPT1, PQBP1, PRAM1, PRDM1, PRDM2, PRDM4, PREX1, PRF1, PRKAA1, PRKAG2, PRKAR2A, PRKCA, PRKCE, PRKCH, PRKCQ, PRKCSH, PRKRIP1, PRMT2, PRMT9, PRNP, PRORP, PROSER1, PRP4K, PRPF38B, PRR5, PRR7, PRRC2B, PRRC2C, PRXL2C, PSAP, PSEN1, PSMA1, PSMD12, PSME4, PSMG3, PSPC1, PSTPIP1, PTAR1, PTBP1, PTBP2, PTCD3, PTDSS1, PTEN, PTGDR, PTGDS, PTGER2, PTGER4, PTGR3, PTK2B, PTOV1, PTPN1, PTPN12, PTPN9, PTRHD1, PTS, PWWP2B, PXN, QKI, QPCT, QRICH1, QSOX1, QTRT2, R3HCC1L, R3HDM2, RAB11FIP1, RAB11FIP2, RAB1A, RAB21, RAB2B, RAB31, RAB33B, RAB3D, RAB5A, RAB5IF, RAB7A, RAB9A, RABGGTB, RACK1, RAD1, RAD54L2, RAE1, RAF1, RALGAPA1, RALGAPA2, RANBP2, RANBP6, RANGAP1, RAP1GAP2, RAP1GDS1, RAP2C, RAPGEF2, RARS1, RASA1, RASA2, RASGEF1B, RASGRP4, RASSF2, RASSF4, RB1CC1, RBM12, RBM14, RBM15, RBM15B, RBM18, RBM19, RBM22, RBM23, RBM25, RBM28, RBM3, RBM33, RBM34, RBM38, RBM39, RBM4, RBM47, RBM5, RBM7, RBM8A, RBMS1, RBMX, RBP7, RBSN, RC3H1, RCBTB2, RCE1, RCN1, RECK, REL, RELCH, RELL1, REPS1, RESF1, RETN, RETREG1, REV1, REXO1, RFNG, RFX3, RGCC, RGPD5, RGS1, RHBDD2, RHBDF2, RHOB, RHOT2, RIC1, RICTOR, RILPL2, RIN3, RIPK2, RLF, RLIG1, RLIM, RMDN1, RMP24, RNASE6, RNF103, RNF111, RNF113A, RNF115, RNF125, RNF130, RNF135, RNF138, RNF139, RNF14, RNF144B, RNF145, RNF146, RNF157, RNF166, RNF168, RNF19A, RNF220, RNF38, RNMT, RNPC3, RNPEP, RNPS1, ROCK1, ROMO1, RORA, RPE, RPF1, RPGR, RPL10, RPL12, RPL13A, RPL14, RPL18, RPL21, RPL22, RPL22L1, RPL23A, RPL24, RPL26, RPL26L1, RPL27, RPL27A, RPL28, RPL30, RPL31, RPL32, RPL34, RPL35A, RPL36A, RPL37, RPL37A, RPL38, RPL39, RPL4, RPL41, RPL5, RPL7, RPL7A, RPL9, RPLP1, RPLP2, RPRD1B, RPS10, RPS11, RPS12, RPS13, RPS14, RPS15, RPS15A, RPS16, RPS21, RPS23, RPS24, RPS25, RPS26, RPS27A, RPS28, RPS29, RPS3, RPS3A, RPS4X, RPS6KA4, RPS6KB1, RPS6KC1, RPS8, RPS9, RPUSD4, RRBP1, RREB1, RRP12, RRP8, RSL1D1, RSL24D1, RSRC2, RSRP1, RTCA, RTL8C, RUBCN, RUFY3, RUNX1, RUNX2, RUNX3, RXRB, RYK, S100A10, S100A12, S100A4, S100A6, S100A8, S100A9, S100B, SAE1, SAMD1, SAMD3, SAMD4B, SAMD8, SAMHD1, SAMSN1, SAP25, SAP30, SAP30BP, SAT2, SATB1, SBDS, SBF2, SC5D, SCAMP4, SCAND1, SCAPER, SCARB2, SCCPDH, SCLT1, SCML4, SCPEP1, SDCBP, SDCCAG8, SDE2, SDF2L1, SDF4, SDR39U1, SDR42E2, SEC11A, SEC22C, SEC23B, SEC24A, SEC24B, SEC24D, SEC61A1, SEC61B, SEC61G, SEH1L, SELENOI, SELENOK, SELENOO, SELPLG, SEMA4A, SEMA4D, SENP2, SENP5, SERINC1, SERINC5, SERP1, SERTAD1, SERTAD2, SERTAD3, SESN1, SETD1A, SETD1B, SETD7, SF3B1, SF3B5, SFMBT1, SFMBT2, SFPQ, SFR1, SFSWAP, SFT2D3, SFXN1, SGK3, SGMS2, SGPL1, SH2B1, SH2D2A, SH3GLB1, SH3GLB2, SH3TC1, SH3YL1, SHLD1, SHTN1, SIAH1, SIAH2, SIGLEC7, SIKE1, SIL1, SIN3A, SIRAL2, SIRPA, SIRPB1, SIRT1, SIRT2, SKI, SKIL, SLA, SLA2, SLC11A1, SLC11A2, SLC12A2, SLC12A7, SLC16A6, SLC1A5, SLC20A1, SLC20A2, SLC24A4, SLC25A13, SLC25A16, SLC25A26, SLC25A3, SLC25A32, SLC25A33, SLC25A36, SLC25A37, SLC25A38, SLC25A39, SLC25A5, SLC25A6, SLC27A3, SLC2A3, SLC2A4RG, SLC30A1, SLC31A2, SLC35A3, SLC35B1, SLC35E1, SLC35E2B, SLC35E3, SLC35F5, SLC35F6, SLC36A4, SLC38A1, SLC38A10, SLC38A2, SLC3A2, SLC41A3, SLC60A2, SLC6A6, SLC71A1, SLC7A5, SLC7A7, SLC8A1, SLC8B1, SLC9D1, SLFN12L, SLFN13, SMAD7, SMAP2, SMARCA2, SMARCD3, SMC5, SMG6, SMG7, SMIM26, SMPD4, SMYD3, SMYD4, SND1, SNIP1, SNRNP70, SNRPA, SNRPD2, SNRPF, SNTB2, SNX13, SNX14, SNX27, SNX30, SNX9, SOAT1, SOCS1, SOCS4, SORL1, SOX4, SP3, SPAG9, SPATA13, SPCS3, SPECC1, SPECC1L, SPG21, SPG7, SPIDR, SPOCK2, SPON2, SPRTN, SPSB2, SPTLC1, SPTLC2, SPTY2D1, SREBF1, SREK1, SREK1IP1, SRGAP1, SRGAP2, SRGAP2B, SRGAP2C, SRGN, SRRM1, SRSF10, SRSF11, SRSF2, SRSF3, SRSF7, SSH2, SSR2, SSR3, ST13, STAG1, STAM, STAT3, STAT4, STIM1, STIM2, STK16, STK17B, STRADA, STRADB, STRIP1, STRN3, STT3B, STX16, STX2, SUCO, SUGP2, SULT1A1, SULT1B1, SUMF1, SUMF2, SUN1, SUPT3H, SUPT5H, SUPT7L, SUPV3L1, SUSD6, SYAP1, SYNE1, SYNGR1, SYNJ2, SYS1, SYTL2, SYTL3, SZT2, TACC1, TADA2B, TAF11, TAF13, TAF1D, TAF2, TAF5L, TAF8, TAMALIN, TARS3, TASOR2, TATDN1, TBC1D14, TBCA, TBX21, TBXAS1, TCF25, TCIRG1, TCTA, TCTN3, TECPR1, TEN1, TENT2, TENT4A, TENT4B, TENT5A, TENT5C, TESC, TET2, TET3, TFB2M, TFDP1, TFEB, TFEC, TFRC, TGFBI, TGIF1, THAP2, THAP6, THBS1, THEMIS, THEMIS2, THG1L, THOC1, THRA, THUMPD2, TIGAR, TIMM13, TIMM17A, TIMM23, TIMM44, TIMM50, TIMP2, TIPARP, TK2, TKT, TLE1, TLE4, TLK2, TLR2, TM2D3, TM9SF3, TMA7, TMC6, TMC8, TMCC3, TMED10, TMED2, TMED7, TMEM107, TMEM138, TMEM141, TMEM161B, TMEM165, TMEM168, TMEM170A, TMEM170B, TMEM18, TMEM181, TMEM192, TMEM242, TMEM243, TMEM256, TMEM259, TMEM33, TMEM39A, TMEM41A, TMEM43, TMEM50B, TMEM65, TMEM70, TMEM71, TMEM87A, TMF1, TMIGD2, TMT1A, TMX4, TNFAIP3, TNFRSF10B, TNFRSF18, TNFSF12, TNFSF13, TNFSF8, TNK2, TNKS, TNPO1, TNRC18, TNRC6A, TNRC6B, TNRC6C, TOB1, TOB2, TOE1, TOGARAM1, TOM1, TOMM20, TOMM22, TOMM5, TOMM7, TOR1AIP2, TOR2A, TP53BP2, TP53INP1, TPGS2, TPK1, TPT1, TRA2A, TRA2B, TRABD, TRAF6, TRAF7, TRAPPC6A, TRDMT1, TREM1, TRERF1, TRIM11, TRIM23, TRIM33, TRIM41, TRIM8, TRIO, TRIQK, TRMO, TRPS1, TSC1, TSC22D2, TSC22D3, TSFM, TSHZ2, TSLIG3B, TSPAN14, TSPAN4, TSPAN5, TSPO, TSPYL1, TSPYL2, TSPYL4, TTBK2, TTC14, TTC19, TTC21B, TTC38, TTC7A, TTF2, TTLL3, TTPAL, TUBA1A, TUBB4B, TUBGCP2, TUBGCP3, TUG1, TUT7, TWF1, TXK, TXN, TXNDC11, TXNDC5, TXNIP, TXNRD2, TYROBP, TYW5, U2AF1, U2AF2, UAP1, UBA52, UBALD2, UBAP2, UBB, UBE2D1, UBE2G2, UBE2Q1, UBE2S, UBE2V1, UBE3A, UBE3C, UBE4B, UBN2, UBR1, UBXN2B, UFC1, UFM1, UGGT1, UHRF2, ULK1, ULK3, UNK, UPF1, UPP1, UQCC5, UQCRB, UQCRQ, URM1, USP12, USP15, USP16, USP3, USP34, USP36, USP38, USP42, USP53, USPL1, UTP23, UTS2, UVSSA, UXT, VAMP3, VAPA, VARS2, VAV3, VCAN, VCF2, VEGFA, VEZT, VIM, VMA21, VMP1, VPS11, VPS13B, VPS26A, VPS37B, VPS39, VPS4A, VSIR, VTI1A, WAS, WASHC2C, WASL, WBP11, WDFY1, WDFY2, WDFY3, WDR26, WDR33, WDR36, WDR43, WDR45B, WDR55, WDR73, WDR74, WDR75, WDSUB1, WRN, WSB1, WTAP, XCL2, XPNPEP3, XPR1, XRRA1, XYLT1, YARS2, YBEY, YBX3, YDJC, YES1, YIPF4, YJU2B, YKT6, YME1L1, YOD1, YPEL1, YPEL2, YPEL5, YRDC, YTHDC1, YTHDF3, ZAP70, ZBED4, ZBTB1, ZBTB10, ZBTB11, ZBTB16, ZBTB2, ZBTB20, ZBTB21, ZBTB35, ZBTB37, ZBTB38, ZBTB40, ZBTB43, ZC3H12A, ZC3H18, ZC3HAV1, ZCCHC8, ZDHHC20, ZDHHC24, ZDHHC7, ZEB1, ZEB2, ZFAND2A, ZFAND5, ZFC3H1, ZFHX3, ZFP36, ZFP36L2, ZFPM1, ZFYVE28, ZKSCAN8, ZMAT1, ZMIZ1, ZMYM2, ZMYND8, ZNF121, ZNF124, ZNF207, ZNF236, ZNF26, ZNF277, ZNF281, ZNF292, ZNF316, ZNF317, ZNF326, ZNF331, ZNF335, ZNF385A, ZNF394, ZNF407, ZNF410, ZNF445, ZNF451, ZNF467, ZNF487, ZNF507, ZNF516, ZNF518A, ZNF587, ZNF609, ZNF622, ZNF644, ZNF655, ZNF699, ZNF736, ZNF746, ZNF749, ZNF787, ZNF791, ZNF800, ZNF831, ZNF836, ZNG1E, ZNHIT3, ZRANB1, ZSCAN18, ZXDC, ZZEF1

Column: Table1.xlsx-Table_S7-Table_S7_Differentially_expressed_genes_in_naïve_CD4_T_cells_SNMG_vs_AChR-positive_MG
Genes (748): AAMDC, ABCA7, ABCC1, ABRACL, ACSL6, ACYP1, ACYP2, ADAM10, ADGRE5, ADPRM, AGFG1, AGPAT5, AHNAK, AK3, AKR1B1, ALKBH2, ANAPC16, ANKRD49, ANKRD55, ANP32B, ANXA1, ANXA2R, ANXA5, AP1S2, AP2B1, AP3M2, AP3S1, ARHGAP5, ARID5B, ARL14EP, ARPP19, ARRDC2, ASCC1, ATE1, ATF4, ATF7IP2, ATOX1, ATP10A, ATP5F1E, ATP5MC2, ATP5ME, ATP5MF, ATP5MG, ATP5MJ, ATP5MK, ATP5PO, ATP6V1E2, ATXN7, B3GAT2, BAG3, BANP, BBC3, BBIP1, BCAS4, BCL11B, BCL2, BCR, BEX5, BIRC2, BLOC1S1, BOLA2, BORCS8, BTBD7, BTF3, BTN2A1, C10orf143, C12orf57, C12orf75, C18orf32, C1orf56, C22orf39, C2orf69, C8orf33, CA5B, CAMLG, CARD19, CASP6, CASP8, CBLB, CCDC59, CCDC71L, CCNB1IP1, CCND3, CCNH, CCNI, CCNT1, CCT8, CD226, CD40LG, CD48, CD52, CD55, CD69, CD84, CDC14A, CDC37L1, CDC42SE1, CDK11B, CDK5R1, CELF2, CEMIP2, CENATAC, CENPB, CENPK, CEP20, CERS6, CETN2, CETN3, CFP, CGRRF1, CHM, CHMP3, CHMP6, CHST11, CIAPIN1, CILK1, CIRBP, CISD2, CITED2, CLASP2, CLDND1, CLK1, CLOCK, CLPP, CNIH1, CNOT1, COA8, COG3, COG5, COMMD6, COPS2, COPS9, COQ4, CORO7, COX18, COX4I1, COX6B1, COX6C, COX7A2, COX7A2L, COX7C, CRIP1, CRIP2, CRTAP, CRYBG1, CS, CSNK1E, CTDSPL2, CUX1, CXCR4, CYB5R3, CYSLTR1, CYTH1, CYTIP, DARS1, DCTD, DCTN5, DDIT4, DDX19A, DENND5A, DENND6A, DHRS4L2, DHX40, DIP2B, DPEP2, DPH5, DPM3, DPYD, DPYSL2, DUSP1, DUSP2, DUSP23, DYNLT1, DYRK1A, EEF1B2, EEIG1, EIF1B, EIF2A, EIF2S2, EIF2S3, EIF3E, EIF3F, EIF3H, EIF3K, EIF3L, EIF3M, EIF4EBP2, ELF1, ELF2, ELK3, EPC1, ERGIC1, ERGIC3, ESYT2, ETS1, EVI2B, FAM217B, FANCF, FAU, FBXO21, FBXO25, FBXO32, FBXO42, FCF1, FHIT, FKBP5, FMR1, FNDC3B, FOXJ3, FOXO3, FXR1, G2E3, GABPB1, GATAD1, GCSH, GGNBP2, GLIPR2, GLO1, GMFB, GNAQ, GOLM2, GOT2, GPA33, GPAA1, GPR171, GPR183, GPRIN3, GPSM2, GRAMD1A, GSTP1, GTF2F1, GYPC, HACD4, HADHA, HAX1, HBA1, HBA2, HBB, HBS1L, HEATR5B, HEBP2, HECA, HINT1, HINT2, HMBOX1, HMGB1, HMGB2, HNRNPA1, HNRNPA1L3, HNRNPL, HPS3, HSCB, HSD17B11, HSF2, HSPB1, IFI27L2, IFT20, IFT80, IGBP1, IKZF5, IL32, IL6ST, IL7R, IMMP1L, INPP4B, IPCEF1, IRS2, ISG20, IST1, ITGA6, ITGAE, ITGB1, ITGB2, ITGB3BP, ITK, ITPKB, JAK1, JOSD2, JUND, KBTBD3, KIAA1328, KLC1, KLF3, KLF7, KLF9, KLHL20, KRCC1, LDLRAD4, LDLRAP1, LEF1, LEPROT, LEPROTL1, LETMD1, LGALS1, LIAS, LIME1, LITAF, LMO7, LPAR6, LRIG2, LRRC75A, LRRN3, LTA4H, LYPLAL1, LZIC, MAGEF1, MAML2, MAP3K12, MBD2, MDFIC, MDM4, MED21, METTL15, METTL4, MFHAS1, MIEF1, MIX23, MMGT1, MMP24OS, MMP28, MPC1, MRPL23, MRPL33, MRPL40, MRPL45, MRPL48, MRPS21, MRPS27, MSH6, MSL1, MSRA, MT-ATP6, MT-CO1, MT-CO2, MT-CO3, MT-CYB, MT-ND2, MT-ND3, MT-ND4, MT-ND4L, MT-ND5, MTHFD2L, MTIF2, MTIF3, MTLN, MTM1, MTX3, MVB12A, MYH11, MYL12A, MYL12B, MYLIP, MZT2B, N4BP2, N4BP2L2, NAA38, NACA, NAIP, NAP1L1, NAPRT, NBEAL1, NCK1, NCK2, NCOA2, NCOA7, NDFIP1, NDUFA1, NDUFA11, NDUFA3, NDUFAF2, NDUFAF8, NDUFB1, NDUFB4, NDUFB9, NEDD9, NFIA, NFKB1, NIFK, NKAPD1, NKG7, NME1, NOPCHAP1, NOSIP, NPM1, NPM3, NR3C2, NSA2, NSUN3, NSUN6, NUDT3, NUS1, ODC1, ORC3, OSBPL10, OSTC, OXNAD1, PAM16, PANK3, PARP15, PARP8, PATJ, PATL1, PATZ1, PCBP2, PCGF5, PCNP, PCNX1, PCYOX1, PET117, PFDN5, PHAX, PHC1, PHKG1, PIGP, PIK3IP1, PIK3R1, PIK3R5, PKN2, PLEKHF2, PLP2, PLPP6, POGK, POLE4, POLK, POLR1E, POLR2C, POLR2I, POLR2L, POU2F1, PPIA, PPM1M, PPP1CB, PPP1R2, PPP2R5C, PRDM1, PRDX6, PREX1, PRKCH, PRKCQ, PRKCSH, PRXL2C, PSENEN, PSMB4, PTBP2, PTGER2, PTGER4, PTGR3, PTMA, PTPN1, QDPR, RAB9A, RABAC1, RABGGTB, RACK1, RAP1GDS1, RASA1, RASGRP2, RBM12, RBM19, RBM27, RBM3, RBM34, RBM43, RBMS1, RBMX2, RBSN, RC3H1, RCSD1, RECK, RERE, RESF1, RETREG1, RFX3, RILPL2, RLIG1, RNASET2, RNF11, RNF130, RNF138, RNF157, RNF19A, RNMT, ROMO1, RPL10, RPL10A, RPL11, RPL12, RPL13A, RPL14, RPL15, RPL17, RPL18, RPL21, RPL22, RPL22L1, RPL23, RPL23A, RPL24, RPL26, RPL27, RPL27A, RPL28, RPL30, RPL31, RPL32, RPL34, RPL35, RPL35A, RPL36, RPL36A, RPL36AL, RPL37, RPL37A, RPL38, RPL39, RPL41, RPL5, RPL7, RPL9, RPLP2, RPS10, RPS11, RPS12, RPS13, RPS14, RPS15, RPS15A, RPS16, RPS19, RPS20, RPS21, RPS23, RPS24, RPS25, RPS26, RPS27, RPS27A, RPS28, RPS29, RPS3, RPS3A, RPS8, RPS9, RSL24D1, RUFY2, RUNX2, RYBP, S100A10, S100A4, S100A8, S100A9, SAE1, SAMD1, SAMHD1, SATB1, SC5D, SCARB2, SCML4, SELENOM, SEM1, SEMA4D, SERF2, SERINC1, SERPINB9, SERTAD2, SESN1, SESN3, SFMBT1, SFR1, SFSWAP, SGF29, SH2B1, SH3YL1, SHLD1, SIPA1L1, SIRAL2, SKP1, SLA, SLAMF1, SLAMF6, SLC25A26, SLC25A3, SLC27A5, SLC35F5, SLC38A1, SLC4A7, SLCO3A1, SMAP2, SMCHD1, SMIM20, SMIM26, SMPD4, SMS, SNN, SNRNP27, SNRPD2, SNRPE, SNRPF, SNX9, SOCS1, SORL1, SP4, SPOCK2, SPSB2, SRGN, SRI, SRP14, SSR2, SSR4, ST13, ST3GAL5, STAG1, STIM1, STMP1, STX2, SULT1B1, SUPT3H, SVBP, SVIL, SWI5, SYDE2, SYNC, SYTL3, TARS3, TATDN1, TBCA, TBP, TCEA3, TCF12, TERF2, TFDP1, TGFBR2, THG1L, THOC3, THRA, TKT, TMA16, TMA7, TMC6, TMCC1, TMED10, TMEM156, TMEM168, TMEM18, TMEM181, TMEM256, TMSB10, TMX4, TNFAIP3, TNFRSF10A, TNFSF8, TNRC6B, TNRC6C, TOB1, TOMM20, TOMM22, TOMM7, TPD52, TPGS2, TPRKB, TPT1, TRA2B, TRAK2, TRERF1, TRIM13, TRIM24, TRIM8, TRMO, TRRAP, TSC22D3, TSPAN14, TSPO, TSPYL2, TSPYL4, TSTD1, TTBK2, TTC12, TTC19, TTC33, TUBA4A, TXK, TXN, TXNIP, TZMP1, UBA52, UBE2Q1, UBE2V1, UBE3C, UBE4B, UBL3, UBP1, UBXN2B, UFD1, UGCG, UGP2, UNK, UPP1, UQCRB, UQCRH, USP16, USP7, USPL1, UXT, VARS2, VOPP1, VPS11, VSIR, WASF2, WDR43, WDR82, WIPF2, XPNPEP3, XRRA1, YBEY, YIPF4, YPEL2, YTHDF3, YWHAE, ZBTB14, ZBTB16, ZBTB20, ZBTB38, ZC3HAV1, ZCCHC10, ZCCHC3, ZDHHC6, ZFAND1, ZFAND2A, ZFP36L2, ZFPM1, ZHX2, ZMAT5, ZMYM1, ZNF254, ZNF264, ZNF407, ZNF480, ZNF518B, ZNF529, ZNF609, ZNF626, ZNF680, ZNF736, ZNF749, ZNF831, ZNF90, ZSCAN18, ZSWIM8
